Gene lists read by software from the paper's tables and supplementary files (Rummagene). Names were converted to human gene symbols, whatever the organism studied; row order is not kept.

Genes (5): C6orf47, LY6G5B, PRB3, CLIC1, BAG6
Column: etm-25-02-11797.nxml--Group_name
Caption: G2, G3, G4, G5a, G5b, G5c and G6, and the doses are summarized in **Table I**  Groups of rats analyzed in the present studyG1G2G3G4G5aG5bG5cG6

Paper: PMC9893224
